Source: Rummagene, which extracts columns of genes from supplementary tables. Genes are given as human symbols even where the study used another organism, and not in the table's order.

Genes (19): PLD4, IER3IP1, MKI67, GBP2, SERPINB6, CRP, TBCEL, DEK, SYPL1, SAA4, ANXA3, FCER2, FLNA, S100A4, RBP1, CKB, H1-0, MARCKS, TAGLN2
Column: oncotarget-08-19427.nxml--Gene
Caption: be differentially expressed that potentially could contribute to progression from MM to sPCL. Table **1**  List of ten most up- and down-regulated proteins in sPCL versus MM based on the super-SILAC dataSAA4Cd3APODGBP2S100A4MKI67TAGLN2ANXA3DEKTBCELFLNAIER3IP1SERPINB6FCER2PLD4RBP1CKBSYPL1H1F0CRPMARCKS

Paper: PMC5386695
